Paper: PMC7920387
Source: Rummagene, which extracts columns of genes from supplementary tables. Genes are given as human symbols even where the study used another organism, and not in the table's order.

Column: pcbi.1008696.s001.xlsx-Sheet1-Table_S1_Primers_used_in_the_present_study_for_detecting_mRNA_levels_of_genes
Caption: Scientific according to the protocol. The primer sequences for detecting genes were listed in **S1 Table**  Primers used in the present study for detecting mRNA levels of genes.(XLSX)  Click here for additional data file
Genes (9): AXIN1, CASP8, CTNNB1, GAPDH, IGF2R, MET, PDGFRL, PIK3CA, TP53

Column: pcbi.1008696.s002.xlsx-Sheet1-Table_S2_Liver-specific_subnetwork_extended_by_eight_related_genes_of_HCC
Caption: final HCC-specific subnetwork contained 57 genes and 838 edges, shown in Fig 1A and **S2 Table**  Liver-specific subnetwork extended by eight related genes of HCC.(XLSX)  Click here for additional data file
Genes (49): ADAM10, ARIH1, ATF2, ATF3, AXIN1, CASP10, CASP8, CAST, CD44, CD46, CDH1, CFLAR, CREB1, CREBBP, CTNNB1, DVL2, EGFR, EP300, FAS, FGFR1, GNS, GSK3B, HDAC1, IGF2R, IL6ST, JAK1, MAP3K7, MDM2, NPM1, PARP1, PICALM, PIK3CA, PML, PNP, PSAP, PSEN1, PTK2, PTPRK, RANBP2, RIPK1, SMARCA4, SMARCC1, TIMP3, TP53, TPP1, TRIM23, UBE2I, USP7, ZNF24

Column: pcbi.1008696.s002.xlsx-Sheet1-Unnamed_1
Genes (50): ACTR2, ADAM10, ARIH1, ARIH2, ATF2, ATF3, BTBD2, CASP8, CAST, CD44, CD46, CFLAR, CREBBP, CTNNB1, EGFR, EP300, FAS, FGFR1, GSK3B, HDAC1, IGF2R, IL6ST, JAK1, LAMC1, MAP3K7, MDM2, MET, NPM1, PARP1, PICALM, PIK3CA, PML, PNP, PSAP, PSEN1, PTK2, RANBP2, RIPK1, SMARCA4, SMARCC1, TIMP3, TNFRSF10A, TP53, TPP1, TRIM23, UBE2I, USP7, YWHAZ, ZNF148, ZNF24

Column: pcbi.1008696.s002.xlsx-Sheet1-Unnamed_3
Genes (48): ACTR2, ADAM10, ARIH1, ATF2, ATF3, CASP10, CASP8, CAST, CD44, CD46, CDH1, CFLAR, CREB1, CREBBP, DVL2, EGFR, FAS, FGFR1, GNS, GSK3B, HDAC1, IGF2R, IL6ST, JAK1, LAMC1, MAP3K7, MDM2, NPM1, PARP1, PICALM, PIK3CA, PML, PNP, PSEN1, PTK2, PTPRK, RANBP2, RIPK1, SMARCA4, SMARCC1, TIMP3, TNFRSF10A, TP53, TPP1, TRIM23, UBE2I, USP7, ZNF24

Column: pcbi.1008696.s002.xlsx-Sheet1-Unnamed_4
Genes (50): ACTR2, ADAM10, ARIH1, ARIH2, ATF2, ATF3, AXIN1, BTBD2, CASP10, CAST, CD44, CD46, CDH1, CFLAR, CTNNB1, EGFR, EP300, FAS, FGFR1, GSK3B, HDAC1, IGF2R, IL6ST, JAK1, LAMC1, MAP3K7, MET, NPM1, PARP1, PDGFRL, PICALM, PIK3CA, PML, PNP, PSAP, PSEN1, PTK2, PTPRK, RANBP2, SMARCA4, SMARCC1, TIMP3, TNFRSF10A, TPP1, TRIM23, UBE2I, USP7, YWHAZ, ZNF148, ZNF24

Column: pcbi.1008696.s002.xlsx-Sheet1-Unnamed_6
Genes (52): ACTR2, ADAM10, ARIH1, ARIH2, ATF2, ATF3, AXIN1, CASP8, CAST, CD44, CD46, CDH1, CFLAR, CREB1, CREBBP, DVL2, EGFR, EP300, FAS, FGFR1, GNS, GSK3B, HDAC1, IGF2R, IL6ST, JAK1, LAMC1, MAP3K7, MDM2, MET, NPM1, PARP1, PDGFRL, PICALM, PIK3CA, PML, PNP, PSEN1, PTK2, PTPRK, RANBP2, RIPK1, SMARCA4, SMARCC1, TNFRSF10A, TP53, TPP1, TRIM23, UBE2I, USP7, ZNF148, ZNF24

Column: pcbi.1008696.s002.xlsx-Sheet1-Unnamed_7
Genes (51): ACTR2, ADAM10, ARIH2, ATF3, AXIN1, BTBD2, CASP10, CASP8, CAST, CD44, CD46, CFLAR, CREB1, CTNNB1, DVL2, EGFR, EP300, FAS, FGFR1, GSK3B, HDAC1, IGF2R, IL6ST, JAK1, LAMC1, MAP3K7, MDM2, MET, NPM1, PARP1, PDGFRL, PICALM, PIK3CA, PML, PNP, PSAP, PSEN1, PTK2, RANBP2, SMARCA4, SMARCC1, TIMP3, TNFRSF10A, TP53, TPP1, TRIM23, UBE2I, USP7, YWHAZ, ZNF148, ZNF24
